Paper: PMC11297160
Gene lists read by software from the paper's tables and supplementary files (Rummagene). Names were converted to human gene symbols, whatever the organism studied; row order is not kept.

Column: 41467_2024_50812_MOESM8_ESM.xlsx-Figure_2-Unnamed_2
Genes (122): ABL1, ABL2, ACVR1, ALK, AMHR2, ANKK1, ARAF, AXL, BLK, BMPR2, BMX, BRAF, BTK, CDK1, CDK10, CDK12, CDK13, CDK14, CDK15, CDK16, CDK17, CDK18, CDK19, CDK2, CDK20, CDK3, CDK4, CDK5, CDK6, CDK7, CDK8, CDK9, CSF1R, CSK, DDR1, DDR2, EGFR, EPHA1, EPHA2, EPHA3, EPHA4, EPHA5, EPHA6, EPHA7, EPHA8, EPHB1, EPHB2, EPHB3, EPHB4, ERBB2, ERBB3, ERBB4, FER, FES, FGFR1, FGFR2, FGFR3, FGFR4, FGR, FLT3, FRK, FYN, HCK, IGF1R, ILK, INSR, INSRR, IRAK3, IRAK4, ITGAL, ITGAM, ITK, JAK1, JAK2, JAK3, KIT, LCK, LIMK1, LIMK2, LMTK1, LMTK2, LMTK3, LRRK1, LRRK2, LTK, LYN, MATK, MERTK, MET, MST1R, MUSK, NTRK1, NTRK2, NTRK3, PTK2, PTK2B, PTK6, PTK7, RAF1, RET, RIPK1, RIPK2, RIPK3, RIPK4, ROR1, ROR2, ROS1, RYK, SRC, SRMS, STYK1, TEC, TEK, TESK1, TESK2, TIE1, TNK1, TNK2, TXK, TYK2, TYRO3, ZAP70
